Paper: PMC7152556
Source: Rummagene, which extracts columns of genes from supplementary tables. Genes are given as human symbols even where the study used another organism, and not in the table's order.

Column: v1.xml-Table_1-Closest_Gene
Genes (5): AHRR ALPG GPR15 MIDEAS MYO1G
